Paper: PMC2650635
Source: Rummagene, which extracts columns of genes from supplementary tables. Genes are given as human symbols even where the study used another organism, and not in the table's order.

Column: dsn004_dsn004supp_table.xls-Flexi_ORF_clone_list-Ensembl_gene_No_d
Caption: [Supplementary Data]
Genes (1862): A2M, AAK1, ABCA2, ABCA3, ABCA4, ABCB9, ABCC10, ABCC3, ABCG2, ABL1, ABLIM3, ABR, ABRAXAS2, ACAP1, ACAP2, ACAP3, ACAT2, ACKR3, ACLY, ACO2, ACP1, ACSBG1, ACSL6, ACTB, ACVR1B, ADAM12, ADAMTS1, ADAMTS18, ADAMTS3, ADAMTS4, ADCY6, ADCY7, ADCY9, ADGRA2, ADGRB2, ADGRB3, ADGRF5, ADGRG1, ADGRL1, ADNP2, AEBP1, AFAP1L1, AFF1, AGAP1, AGAP2, AGL, AGO1, AGRN, AHCYL2, AHR, AHRR, AIFM2, AKAP12, AKAP6, AKNA, AKR1C3, ALDH1A3, ALDH2, ALK, ALS2, ALX4, AMBRA1, AMIGO3, AMOT, AMOTL2, AMZ1, ANAPC1, ANGEL1, ANK2, ANKH, ANKIB1, ANKRD18A, ANKRD26, ANKRD28, ANKRD6, ANKS1A, ANO8, ANPEP, ANXA11, AP2A2, AP2B1, AP2M1, AP3D1, AP4B1, APBA2, APBB2, APBB3, APC, APLNR, APP, AQR, ARAP1, ARAP2, ARC, AREL1, ARF1, ARFGEF3, ARHGAP12, ARHGAP20, ARHGAP22, ARHGAP25, ARHGAP31, ARHGAP32, ARHGAP35, ARHGAP39, ARHGAP4, ARHGAP44, ARHGAP45, ARHGEF10, ARHGEF11, ARHGEF15, ARHGEF2, ARHGEF4, ARHGEF40, ARHGEF5, ARHGEF7, ARHGEF9, ARID1A, ARID4B, ARL6IP1, ARMC9, ARMCX2, ARNT, ARNT2, ARRDC3, ARSG, ASH2L, ASTN1, ASTN2, ASXL2, ATAD3B, ATCAY, ATF2, ATG13, ATG14, ATG2A, ATG4B, ATL1, ATMIN, ATP10B, ATP13A1, ATP13A2, ATP1A1, ATP1A2, ATP2A3, ATP2B2, ATP9A, ATXN7L1, AXL, B3GAT2, BACH1, BAG3, BAG5, BAG6, BAHD1, BAP1, BCL11A, BCL2, BCL2L2, BCL6, BCL9, BCLAF1, BCOR, BCR, BDP1, BICRAL, BID, BIRC2, BLTP1, BLTP2, BMPR2, BMS1, BRCA1, BRD2, BRD3, BRD8, BRINP2, BRPF1, BRPF3, BTBD3, BTBD7, BTBD9, BTF3L4, BUB1B, C2CD4C, C2CD5, CABIN1, CACNA2D2, CAD, CALM2, CALR, CAMK2A, CAMK2D, CAMTA1, CAMTA2, CAND1, CAPN1, CAPN15, CAPN2, CAPN5, CAPS, CARD8, CARNS1, CASP8AP2, CBX8, CC2D2A, CCBE1, CCDC136, CCDC85A, CCDC93, CCND1, CCND2, CCND3, CCP110, CCSER2, CCT2, CCT4, CCT5, CCT7, CD101, CD44, CDC27, CDC42BPA, CDC42BPB, CDH11, CDH13, CDH2, CDH5, CDK14, CDK19, CDK5R1, CDK7, CDKN1A, CELF1, CELF3, CELSR3, CEMIP2, CEP104, CEP164, CEP170, CEP170B, CEP44, CEP57, CEP68, CEP72, CFAP92, CFAP97, CGN, CHAMP1, CHGB, CHL1, CHPF2, CHRM1, CHST15, CHSY1, CILK1, CIPC, CIT, CLASP1, CLASP2, CLASRP, CLCC1, CLCN6, CLEC16A, CLINT1, CLK1, CLOCK, CMTR1, CMTR2, CNNM4, CNOT12, CNOT3, CNOT4, CNOT6, CNTN2, CNTN3, CNTNAP1, CNTNAP3, CNTNAP4, CNTNAP5, COBL, COBLL1, COL1A1, COL1A2, COL3A1, COL4A2, COL4A5, COL5A2, COL8A1, COL8A2, COLGALT2, COPA, CORO2B, CPD, CPEB3, CPEB4, CPNE3, CPNE5, CPS1, CRAMP1, CREB1, CREBZF, CRIM1, CRY2, CSDE1, CSF2RB, CSNK1A1, CTCF, CTDSP2, CTDSPL2, CTIF, CTNNA1, CTNND1, CTR9, CTSB, CTTNBP2NL, CUL3, CUL7, CUX2, CWC22, CXCL12, CYFIP2, CYLD, DAAM1, DAAM2, DAB1, DAB2IP, DACT1, DAGLA, DAPK1, DAZAP2, DCAF1, DCAF12, DCAF6, DCDC2, DCHS1, DCLK1, DCLK2, DCLRE1A, DCUN1D4, DDB1, DDHD2, DDX3Y, DDX42, DDX5, DDX56, DELE1, DENND2A, DENND2B, DENND4B, DENND6A, DEPDC5, DERL2, DGCR2, DGCR8, DGKQ, DGLUCY, DHCR24, DHRSX, DHX16, DHX30, DHX38, DHX40, DHX8, DIAPH1, DIAPH2, DIDO1, DIP2C, DIS3, DISC1, DISP3, DIXDC1, DLC1, DLEC1, DLG3, DLG4, DLG5, DLGAP4, DMPK, DMXL1, DNA2, DNAH1, DNAH2, DNAJB6, DNAJC16, DNAJC3, DNAJC6, DNM1L, DNM3, DNMT1, DOCK10, DOCK5, DOCK6, DOCK9, DOLK, DOP1B, DPP10, DPP6, DPY19L1, DPYSL3, DPYSL5, DR1, DRD2, DRP2, DSCAM, DSCAML1, DSTYK, DTX1, DTX4, DVL1, DYRK1B, DZIP1, EARS2, EBF4, ECE1, ECE2, EDEM1, EDEM3, EEPD1, EFHD1, EFR3A, EFR3B, EFTUD2, EHBP1L1, EHD1, EHD2, EIF2AK1, EIF3A, EIF3D, EIF4A1, EIF4A3, EIF4B, EIF4EBP2, EIF4G1, EIF4H, EIF5B, ELF1, ELFN2, ELP1, EMC1, EMC2, EML4, ENDOD1, ENPP4, EP300, EP400, EPAS1, EPB41L1, EPB41L2, EPB41L3, EPHA3, EPHA5, EPHB2, EPHB3, EPHB6, EPM2AIP1, EPN3, EPS15, ERAP1, ERAP2, ERBIN, ERC1, ERC2, ERCC3, ERI2, ERMN, ERN1, ERP44, ESCO1, ESRRG, ETV6, EXOC6B, EXOC7, EXOSC7, EXT2, EXTL3, EZH1, F5, FAF1, FAF2, FAM111A, FAM120B, FAM131B, FAM13A, FAM13B, FAM153A, FAM168A, FAM169A, FAM184A, FAM184B, FAM193A, FAM20B, FAM53B, FAN1, FARP1, FASN, FASTK, FASTKD2, FASTKD4, FBH1, FBN3, FBXO21, FBXO38, FBXO40, FBXO42, FBXO7, FBXW11, FCHO1, FCHSD2, FDPS, FEM1A, FEM1B, FEM1C, FGD1, FGD4, FGFRL1, FHIP1B, FKBP15, FKBP4, FLI1, FLRT1, FLRT2, FLRT3, FLT1, FLYWCH1, FMNL2, FMNL3, FN1, FN3KRP, FNBP1, FNBP4, FNDC1, FNDC3A, FNIP2, FOS, FOXJ2, FRMPD1, FRMPD3, FRMPD4, FSTL5, FZD1, FZR1, G2E3, G3BP2, GAA, GAB2, GABBR2, GABRA2, GABRB1, GABRB2, GABRD, GALNT16, GANAB, GAPVD1, GAREM2, GARRE1, GAS7, GBA2, GBF1, GCC2, GCNT2, GDA, GEMIN4, GEMIN5, GGA2, GGA3, GIGYF2, GINS1, GIPC1, GIT1, GIT2, GMEB2, GNAI1, GNAS, GNB1L, GNPDA1, GOLGA8A, GPALPP1, GPATCH2L, GPATCH8, GPCPD1, GPD1L, GPER1, GPHN, GPN1, GPR107, GPR173, GPR21, GPR22, GPR61, GPR62, GPR63, GPR83, GPR85, GPRASP1, GPRASP3, GPRC5B, GPRIN1, GPS2, GRAMD1A, GRAMD1B, GRB10, GRB2, GREB1, GRIA2, GRIA3, GRIK4, GRIN2A, GRIN3A, GRIP2, GRM4, GRWD1, GSE1, GSK3B, GTF2F1, GTF2H1, GTF3C3, GTPBP1, H1-0, H2AC6, HDAC4, HDAC6, HDAC9, HDLBP, HEATR1, HECW1, HECW2, HEG1, HELZ, HELZ2, HERC3, HERPUD1, HGF, HHIP, HIC2, HIF1A, HIP1, HIP1R, HIRA, HIVEP2, HIVEP3, HK1, HK2, HLA-E, HMGXB3, HNRNPF, HNRNPH2, HNRNPK, HNRNPR, HNRNPU, HNRNPUL1, HR, HS2ST1, HSP90AB1, HSPA12A, HSPA13, HSPH1, HYOU1, ICE1, IER5, IFI16, IFT140, IFT172, IGF1, IGF1R, IGF2BP1, IGSF1, IGSF3, IGSF9, IKZF4, IL4I1, IL6ST, INO80, INPP5F, INTS2, INTU, IP6K1, IPO13, IQCB1, IQGAP1, IQSEC1, IRF3, IRS1, ISLR2, IST1, ITGA2, ITGA5, ITGA7, ITGAD, ITGAM, ITGB7, ITIH5, ITPRID2, ITPRIP, ITSN2, IVNS1ABP, JADE2, JADE3, JAK1, JAKMIP2, JCAD, JMJD6, JOSD1, JPH4, JUN, JUP, KALRN, KANK1, KANK2, KANSL1, KANSL3, KARS1, KAT6B, KATNIP, KAZN, KBTBD2, KCNAB2, KCNC2, KCND2, KCNH3, KCNJ10, KCNJ5, KCNJ9, KCNS2, KCTD12, KCTD16, KDM1A, KDM2A, KDM3A, KDM4A, KDM4B, KDM4C, KDM5A, KDM5D, KDM6A, KDM6B, KEAP1, KHDC4, KHNYN, KIAA0232, KIAA0319, KIAA0513, KIAA0753, KIAA0930, KIAA1191, KIAA1217, KIAA1328, KIAA1549, KIAA1586, KIAA1614, KIAA1671, KIAA2013, KIF13B, KIF14, KIF16B, KIF1A, KIF1B, KIF1C, KIF21A, KIF3B, KIF3C, KIF4A, KIF5A, KIF5C, KIFBP, KIFC3, KIRREL3, KIT, KLC1, KLF10, KLF12, KLF3, KLF4, KLHL1, KLHL14, KLHL15, KLHL3, KLHL4, KLHL8, KMT5B, KPNB1, KRABD3, L1CAM, L3MBTL3, LAMA4, LAMB1, LAMB3, LAMC1, LAPTM4A, LAPTM5, LARGE1, LARP4B, LARS1, LARS2, LBR, LCMT2, LCOR, LDB3, LDLR, LENG8, LGI2, LGI3, LGR4, LIMK1, LIN7C, LINGO1, LMNA, LMO3, LMO4, LMO7, LMTK2, LMTK3, LNPK, LPGAT1, LPL, LRCH1, LRCH2, LRFN2, LRP2BP, LRP4, LRRC14, LRRC27, LRRC37A3, LRRC4C, LRRC8A, LRRC8B, LRRN2, LRRTM2, LRSAM1, LTBP1, LTBP3, LTN1, LZTR1, LZTS2, LZTS3, MAD2L1BP, MADD, MAFK, MAGED1, MAGED2, MAGED4, MAGEE1, MAML1, MAML2, MAN1A2, MAP2K5, MAP2K6, MAP3K2, MAP3K20, MAP3K5, MAP4K3, MAP4K4, MAP7, MAP7D1, MAPK1, MAPK14, MAPK3, MAPK6, MAPK8IP3, MAPK9, MARCHF4, MARCHF6, MARK1, MARK4, MAST1, MAST4, MATCAP2, MATR3, MAU2, MBNL1, MBTPS1, MBTPS2, MCF2, MCF2L, MCL1, MDC1, MEAK7, MED12, MED23, MED24, MEF2A, MEF2C, MEF2D, MEGF10, MEGF6, MEGF8, MEIS2, MESD, METAP1, METTL13, METTL14, MEX3B, MFAP3L, MFN2, MGAT5B, MGRN1, MICAL2, MID1, MIDEAS, MIER2, MINAR1, MINDY1, MLC1, MLEC, MMP14, MMP2, MMRN1, MMS22L, MOB3A, MON2, MORC2, MORF4L1, MORF4L2, MPDZ, MPRIP, MRC2, MRPS27, MRTFA, MSANTD4, MSL2, MTA3, MTCL1, MTHFD1, MTM1, MTMR12, MTMR2, MTMR3, MTMR4, MTMR6, MTOR, MTUS2, MYBPC1, MYEF2, MYH11, MYH14, MYH9, MYLK, MYO10, MYO16, MYO18A, MYO1C, MYO1D, MYO1F, MYO5B, MYO6, MYO9B, MYOF, MYOM2, MYORG, MYRF, MYT1, MYT1L, N4BP1, N4BP3, NAB1, NACAD, NAP1L1, NAT10, NAV2, NAV3, NBEAL2, NBR1, NCAN, NCAPD2, NCAPH, NCBP1, NCDN, NCEH1, NCKAP1, NCOA2, NCOA3, NCOA6, NCOR1, NCSTN, NDC1, NDFIP2, NDRG2, NDRG4, NEDD4, NEDD4L, NEFH, NEK1, NEK6, NELFB, NEMP1, NEUROD1, NFASC, NFAT5, NFE2L1, NFIA, NFIX, NFKB2, NFX1, NFYC, NHSL3, NIBAN2, NID2, NINL, NISCH, NLGN1, NLGN3, NLGN4X, NLK, NLRP1, NLRP3, NMNAT2, NNT, NOLC1, NOP9, NOS1AP, NPLOC4, NR1D2, NR2C2, NR4A3, NRCAM, NRG1, NRIP1, NRP2, NRXN2, NRXN3, NSD2, NSD3, NSF, NTN4, NTNG1, NTNG2, NTRK3, NUAK1, NUCLEOLIN, NUDT4, NUFIP2, NUP133, NUP153, NUP155, NUP160, NUP210, NUP214, NUP58, NUP93, NXPH3, NYAP2, OCRL, ODF2L, OGA, OGDH, OGDHL, OGFOD1, OGG1, OLIG1, OPA1, OPHN1, OPTN, OSBP2, OSBPL11, OSBPL3, OSBPL6, OSBPL8, OTUD3, OXSR1, P2RY14, PABPC1, PACS2, PACSIN1, PAIP2B, PAK4, PAK5, PALD1, PALLD, PALM2AKAP2, PALS1, PARP1, PARP4, PASK, PATZ1, PBX1, PBXIP1, PCDH10, PCDH12, PCDH18, PCDH19, PCDH9, PCDHA1, PCDHA9, PCDHB11, PCDHB12, PCDHB14, PCDHB4, PCDHB5, PCDHGA2, PCIF1, PCYOX1, PDCD11, PDCD6IP, PDE1A, PDE2A, PDE7B, PDGFRB, PDIK1L, PDLIM2, PDP2, PDPR, PDS5B, PDXDC1, PDZRN3, PEG3, PELP1, PER1, PES1, PFAS, PFKP, PGK1, PHACTR1, PHACTR2, PHC1, PHF2, PHF21A, PHF24, PHF3, PHF6, PHF8, PHLDB1, PHLDB2, PHLPP1, PHRF1, PHYHIP, PHYHIPL, PICALM, PICK1, PIEZO1, PIK3C2A, PIK3C2B, PIK3CA, PIK3CB, PIK3R2, PIK3R3, PIK3R4, PIN1, PINK1, PIP5K1C, PITPNM2, PITRM1, PIWIL2, PJA2, PKNOX1, PLA2G6, PLAA, PLAG1, PLAGL2, PLCB3, PLCB4, PLCD1, PLCD3, PLCE1, PLCG1, PLCG2, PLCL2, PLD1, PLEKHA5, PLEKHA6, PLEKHA7, PLEKHG1, PLEKHG2, PLEKHG3, PLEKHG5, PLEKHH1, PLEKHH2, PLEKHM2, PLK2, PLOD1, PLP1, PLPP3, PLPP7, PLPPR4, PLXNA1, PLXNA2, PLXNB1, PLXNB2, PLXNB3, PLXND1, PML, PMPCA, PNKD, PNMA5, POFUT1, POFUT2, POLD3, POLDIP3, POLL, POLR2B, POLR3A, POLR3E, POLR3H, POU3F2, PPFIA2, PPFIA3, PPFIBP1, PPFIBP2, PPIP5K1, PPM1A, PPM1E, PPM1F, PPP1R16B, PPP1R18, PPP1R26, PPP1R7, PPP2CA, PPP2R1A, PPP2R1B, PPP2R3A, PPP3CA, PPP3CC, PPP4R1, PPP4R3A, PPP4R4, PPP6C, PPP6R1, PPP6R2, PPP6R3, PPRC1, PPWD1, PQBP1, PRDM10, PRDM16, PRDM4, PRDX6, PREPL, PRKAR1A, PRKAR1B, PRKAR2B, PRKCE, PRKCH, PRKCSH, PROKR2, PRORP, PROSER1, PROX1, PRP4K, PRR12, PSEN1, PSMD12, PSMD2, PSMD3, PTCD1, PTDSS1, PTGFRN, PTGS2, PTP4A1, PTPN1, PTPN11, PTPN12, PTPN14, PTPN5, PTPRF, PTPRG, PTPRN2, PTPRT, PUM1, PUM2, PUM3, PXDN, PXYLP1, QARS1, QSOX1, R3HDM1, R3HDM2, RAB11FIP2, RAB11FIP3, RAB11FIP5, RAB21, RAB3GAP1, RAB3GAP2, RAB43, RAB6B, RAB7A, RABGAP1L, RACGAP1, RAD17, RAF1, RAI1, RAI14, RALGAPB, RALGPS1, RANBP10, RANGAP1, RAP1GAP, RAPGEF1, RAPGEF2, RAPGEF3, RAPGEF5, RASA3, RASAL1, RASGRF1, RASGRP3, RASSF2, RB1, RB1CC1, RBAK, RBL1, RBM10, RBM19, RBM42, RCC2, RELCH, RERE, REST, RET, REXO1, RFC1, RFTN1, RGL1, RGP1, RHOA, RHOB, RHOBTB1, RHOBTB2, RHOBTB3, RIGI, RIMKLB, RIMS2, RIMS3, RIPOR2, RNF10, RNF11, RNF123, RNF144A, RNF150, RNF157, RNF169, RNF31, RNF40, RNF44, RNF8, RNGTT, RNMT, ROBO2, ROCK2, RPA1, RPH3A, RPS6KA1, RPS6KA2, RPS6KA3, RPS6KB1, RRBP1, RRP12, RRP1B, RRP8, RRS1, RSPRY1, RTF1, RTN4, RUBCN, RUFY2, RUFY3, RUNX1, RUSC2, RXRB, S1PR1, S1PR5, SACM1L, SAE1, SALL2, SAMD9, SAMD9L, SAP130, SART3, SATB1, SATB2, SAV1, SBNO2, SCAP, SCAPER, SCARB2, SCARF1, SCN3B, SCRIB, SCRN1, SCYL2, SDC3, SEC14L1, SEC14L2, SEC14L5, SEC16A, SEC23IP, SEC24D, SEC31A, SECISBP2L, SELENOI, SEMA3C, SEMA3E, SEMA4B, SEMA4C, SEMA4D, SEMA5A, SEMA5B, SEMA6A, SEMA6B, SEMA6C, SEMA6D, SENP2, SENP6, SENP7, SEPTIN2, SEPTIN6, SEPTIN8, SERINC1, SERTAD2, SETBP1, SETD1A, SETD2, SETD5, SETD7, SETDB1, SETX, SEZ6L, SF3B3, SFI1, SFMBT2, SGIP1, SGK2, SGK3, SGPL1, SGSM2, SH2B1, SH3BP2, SH3BP4, SH3BP5L, SH3GLB1, SH3GLB2, SH3PXD2A, SHOC2, SHROOM1, SHROOM4, SHTN1, SIDT1, SIK2, SIPA1L1, SIRPA, SKIC3, SKP1, SKP2, SLAIN2, SLC12A6, SLC20A2, SLC23A2, SLC25A25, SLC25A44, SLC26A1, SLC26A2, SLC2A1, SLC35D1, SLC35E2B, SLC38A2, SLC39A10, SLC39A14, SLC4A2, SLC4A3, SLC4A8, SLC6A15, SLC7A11, SLC7A14, SLC7A6, SLC8A2, SLC9A6, SLC9A8, SLCO2B1, SLF2, SLIT1, SLIT3, SLITRK1, SLITRK3, SMAD4, SMAD7, SMARCA5, SMARCAD1, SMARCC2, SMC1A, SMC5, SMG5, SMG6, SMG7, SMURF1, SMURF2, SMYD4, SND1, SNRK, SNX13, SNX17, SOCS5, SORBS2, SORCS1, SORCS3, SOX4, SOX9, SP2, SPART, SPAST, SPATA13, SPATA2, SPCS2, SPEN, SPG11, SPIDR, SPIRE1, SPOCK2, SPTB, SPTLC2, SRCAP, SRGAP3, SRPRA, SRRM2, SRRM4, SRSF1, SRSF2, SS18L1, SSTR1, SSTR2, SSX2IP, ST18, STAB1, STAG1, STAMBPL1, STARD8, STAT1, STAT2, STAT3, STAT5A, STAT5B, STAT6, STAU1, STAU2, STIL, STIM2, STIP1, STK38, STK38L, STOX2, STRAP, STRBP, STYX, SUB1, SUGP2, SULF2, SUN2, SUPT7L, SUSD6, SUZ12, SV2A, SV2B, SWAP70, SYBU, SYK, SYNGAP1, SYNJ1, SYNJ2, SYNM, SYNPO, SYT1, SYT11, SYT13, SYT4, SYTL2, SYTL4, SYVN1, TAB2, TAF7, TAGLN2, TAOK1, TAOK2, TARDBP, TARS1, TARS2, TATDN2, TBC1D12, TBC1D14, TBC1D24, TBC1D5, TBC1D9, TBCD, TBKBP1, TBL1XR1, TBL3, TCAF1, TCERG1, TCF12, TCF3, TECPR2, TEF, TEK, TELO2, TET3, TEX2, TFIP11, TFRC, TGFBR1, TGFBR2, THBS1, THBS2, THRB, TIAM2, TIE1, TJP1, TJP2, TLE3, TLK1, TLL2, TLN1, TMC6, TMC8, TMCC2, TMCC3, TMEM127, TMEM200A, TMEM41B, TMEM63A, TMEM94, TMF1, TMX3, TNC, TNFRSF10B, TNIK, TNIP1, TNPO2, TNRC6B, TNRC6C, TNS2, TOB2, TOMM20, TOMM70, TOPBP1, TOX, TOX4, TP53BP1, TP53BP2, TPCN1, TPM1, TRAF6, TRAK1, TRAM2, TRAPPC10, TRAPPC11, TRAPPC8, TRAPPC9, TRERF1, TRIB1, TRIM2, TRIM23, TRIM25, TRIM28, TRIM3, TRIM33, TRIM35, TRIM9, TRMT6, TRNT1, TRO, TRPC4, TRPV1, TSC2, TSC22D1, TSC22D2, TSHR, TSPYL4, TSPYL5, TTBK2, TTC14, TTC17, TTC7A, TTI1, TTLL12, TTLL4, TTYH3, TUBGCP3, TULP4, TUT7, TWF1, TXNDC16, TYRO3, U2SURP, UACA, UBA1, UBAP2L, UBASH3B, UBE2O, UBE3C, UBE4A, UBN1, UBOX5, UBR5, UBXN7, UFL1, UGCG, UHMK1, UHRF2, UIMC1, ULK1, ULK2, UNC13A, UNK, UPF1, URB2, URGCP, URI1, USP10, USP11, USP15, USP19, USP20, USP3, USP33, USP35, USP36, USP48, USP5, USP53, USP6NL, USP8, VANGL2, VASH1, VAT1L, VCL, VCP, VEPH1, VGLL4, VIRMA, VPS13B, VPS39, VPS50, VPS8, VSIR, VWF, WASF1, WASF3, WASHC2C, WASHC4, WBP11, WBP4, WDFY1, WDR1, WDR11, WDR26, WDR35, WDR37, WDR43, WDR47, WDR48, WDR7, WEE1, WHAMM, WSCD1, WSCD2, WWTR1, XPO4, XPO5, XPO6, XPO7, XRCC1, XRCC6, YBX1, YEATS2, YES1, YME1L1, YTHDC1, YWHAG, YWHAH, ZBED4, ZBTB1, ZBTB18, ZBTB21, ZBTB24, ZBTB26, ZBTB34, ZBTB39, ZBTB4, ZBTB40, ZBTB43, ZBTB47, ZBTB5, ZC3H11A, ZC3H12C, ZC3H13, ZC3H3, ZC3H4, ZC3H7B, ZCCHC14, ZCCHC8, ZDHHC17, ZDHHC5, ZEB1, ZFC3H1, ZFHX2, ZFP1, ZFP14, ZFP28, ZFP30, ZFP36L1, ZFP82, ZFYVE1, ZFYVE16, ZFYVE26, ZFYVE9, ZGPAT, ZHX2, ZKSCAN1, ZMIZ2, ZMYM3, ZMYM4, ZMYND11, ZMYND8, ZNF133, ZNF154, ZNF202, ZNF207, ZNF250, ZNF264, ZNF268, ZNF280D, ZNF281, ZNF286A, ZNF287, ZNF319, ZNF322, ZNF331, ZNF33A, ZNF365, ZNF418, ZNF423, ZNF431, ZNF436, ZNF445, ZNF451, ZNF461, ZNF462, ZNF473, ZNF483, ZNF490, ZNF500, ZNF502, ZNF516, ZNF518A, ZNF521, ZNF526, ZNF536, ZNF567, ZNF592, ZNF606, ZNF608, ZNF622, ZNF624, ZNF629, ZNF638, ZNF644, ZNF652, ZNF668, ZNF687, ZNF729, ZNFX1, ZNRF3, ZSCAN12, ZSWIM4, ZXDB, ZYG11B, ZZEF1

Column: dsn004_dsn004supp_table.xls-Flexi_ORF_clone_list-Gene_IDd
Caption: [Supplementary Data]
Genes (1614): A2M, AAK1, AATF, ABCA2, ABCA3, ABCA4, ABCB9, ABCC10, ABCC3, ABCG2, ABL1, ABLIM3, ABR, ABRAXAS2, ACAP1, ACAP2, ACAP3, ACAT2, ACKR3, ACLY, ACO2, ACP1, ACSL6, ACTB, ACVR1B, ADAM12, ADAMTS1, ADAMTS18, ADAMTS3, ADAMTS4, ADCY6, ADCY7, ADCY9, ADGRA2, ADGRB2, ADGRB3, ADGRF5, ADGRG1, ADGRL1, AEBP1, AFF1, AGAP2, AGL, AGO1, AGRN, AHR, AHRR, AIFM2, AKAP12, AKAP6, AKNA, AKR1C3, ALDH1A3, ALDH2, ALK, ALS2, ALX4, AMOT, AMOTL2, ANAPC1, ANGEL1, ANK2, ANKH, ANKIB1, ANKRD18A, ANKRD26, ANKRD28, ANKRD6, ANKS1A, ANO8, ANPEP, ANXA11, AP2A2, AP2B1, AP2M1, AP3D1, AP4B1, APBA2, APBB2, APBB3, APC, APLNR, APP, AQR, ARAP1, ARAP2, ARC, AREL1, ARF1, ARFGEF3, ARHGAP12, ARHGAP20, ARHGAP22, ARHGAP25, ARHGAP35, ARHGAP4, ARHGEF10, ARHGEF11, ARHGEF15, ARHGEF2, ARHGEF4, ARHGEF5, ARHGEF7, ARHGEF9, ARID1A, ARID4B, ARL6IP1, ARMCX2, ARNT, ARNT2, ARRDC3, ARSG, ASH2L, ASTN1, ASTN2, ASXL2, ATAD3B, ATF2, ATG14, ATG4B, ATL1, ATP10B, ATP13A1, ATP13A2, ATP1A1, ATP1A2, ATP2A3, ATP2B2, ATP9A, ATXN7L1, AXL, B3GAT2, BACH1, BAG3, BAG5, BAG6, BAHD1, BAP1, BCL11A, BCL2, BCL2L2, BCL6, BCL9, BCLAF1, BCR, BDP1, BICRAL, BID, BIRC2, BLTP1, BMPR2, BMS1, BRCA1, BRD2, BRD3, BRD8, BRPF3, BTBD3, BTBD7, BTBD9, BTF3L4, BUB1B, C2CD4C, C4A, CACNA2D2, CAD, CALM2, CALR, CAMK2A, CAMK2D, CAMTA1, CAMTA2, CAND1, CAPN1, CAPN15, CAPN2, CAPN5, CAPS, CARD8, CASP8AP2, CBX8, CCBE1, CCND1, CCND2, CCND3, CCNL2, CCPG1, CCSER2, CCT2, CCT4, CCT5, CCT7, CD101, CD302, CD44, CDC27, CDC42BPA, CDC42BPB, CDH11, CDH13, CDH2, CDH5, CDK14, CDK19, CDK5R1, CDK7, CDKN1A, CELF1, CELF3, CEMIP2, CEP170B, CEP44, CFAP45, CFAP92, CFAP97, CGN, CHGB, CHL1, CHRM1, CHSY1, CILK1, CIPC, CIT, CLASP1, CLASP2, CLASRP, CLCN6, CLEC16A, CLK1, CLOCK, CMTR1, CNNM4, CNOT12, CNOT3, CNOT4, CNTN2, CNTN3, CNTNAP1, CNTNAP3, CNTNAP4, CNTNAP5, COBL, COBLL1, COL1A1, COL1A2, COL3A1, COL4A2, COL4A5, COL5A2, COL8A1, COL8A2, COLGALT2, COPA, CORO2B, CPD, CPEB3, CPEB4, CPNE3, CPNE5, CPS1, CRAMP1, CREB1, CREBZF, CRIM1, CRY2, CSF2RB, CSNK1A1, CSNK1E, CTCF, CTDSP2, CTDSPL2, CTIF, CTNNA1, CTNND1, CTR9, CTSB, CUL3, CUL7, CUX2, CXCL12, CYFIP1, CYLD, DAAM1, DAAM2, DAB1, DAB2IP, DACT1, DAPK1, DAZAP2, DCAF12, DCAF6, DCDC2, DCHS1, DCLK1, DCLK2, DCLRE1A, DDB1, DDHD2, DDOST, DDX3X, DDX42, DDX5, DDX56, DELE1, DENND2A, DENND2B, DENND4B, DENND6A, DEPDC5, DERL2, DGCR2, DGCR8, DGKQ, DHCR24, DHRSX, DHX16, DHX30, DHX38, DHX40, DHX8, DIAPH1, DIAPH2, DIDO1, DIP2C, DIS3, DISC1, DISP3, DIXDC1, DLC1, DLEC1, DLG3, DLG4, DLG5, DLGAP4, DMPK, DMXL1, DNA2, DNAH1, DNAH2, DNAJB6, DNAJC3, DNAJC6, DNM1L, DNM3, DNMT1, DOCK10, DOCK6, DOCK9, DOLK, DPP10, DPP6, DPYSL3, DPYSL5, DR1, DRD2, DRP2, DSCAM, DSCAML1, DSTYK, DTX1, DTX4, DVL1, DYNC1H1, DYRK1B, DZIP1, ECE1, ECE2, EDEM1, EDEM3, EFHD1, EFR3B, EHBP1L1, EHD1, EHD2, EIF2AK1, EIF3A, EIF3D, EIF4A1, EIF4A3, EIF4B, EIF4EBP2, EIF4G1, EIF4H, EIF5B, ELF1, ELP1, EMC2, EML4, ENPP4, EP300, EPAS1, EPB41L1, EPB41L2, EPB41L3, EPHA3, EPHA5, EPHB2, EPHB3, EPHB6, EPM2AIP1, EPN3, EPS15, ERBIN, ERC1, ERCC3, ERMN, ERN1, ERP44, ESCO1, ESRRG, ETV6, EXOC6B, EXOC7, EXOSC7, EXT2, EXTL3, EZH1, F5, FAF1, FAM120B, FAM13A, FAM184A, FAM20B, FAM53B, FAN1, FARP1, FASN, FASTK, FASTKD2, FASTKD4, FBH1, FBN3, FBXO21, FBXO38, FBXO40, FBXO42, FBXO7, FBXW11, FCHO1, FCHSD2, FDPS, FEM1A, FEM1B, FEM1C, FGD1, FGD4, FGFRL1, FKBP15, FKBP4, FLI1, FLRT1, FLRT2, FLRT3, FLT1, FLYWCH1, FMNL2, FMNL3, FN1, FNBP1, FNBP4, FNDC3A, FOS, FOXJ2, FRMPD1, FRMPD4, FSTL5, FZD1, G2E3, GAA, GAB2, GABBR2, GABRA2, GABRB1, GABRB2, GABRD, GALNT16, GANAB, GARRE1, GAS2L2, GAS7, GBA2, GBF1, GCC2, GCNT2, GDA, GEMIN4, GEMIN5, GGA2, GGA3, GIGYF2, GIPC1, GIT1, GIT2, GMEB2, GMPPB, GNAI1, GNAS, GNB1L, GNPDA1, GPALPP1, GPATCH8, GPD1L, GPER1, GPHN, GPR107, GPR173, GPR21, GPR22, GPR61, GPR62, GPR63, GPR83, GPR85, GPRASP1, GPRASP3, GPRC5B, GRAMD1A, GRB10, GRB2, GRIA2, GRIA3, GRIK4, GRIN2A, GRIN3A, GRIP2, GRM4, GRWD1, GSE1, GSK3B, GTF2F1, GTF2H1, GTF2I, GTF3C3, GTPBP1, H1-0, H2AC7, HAUS5, HDAC4, HDAC6, HDLBP, HEATR1, HECW1, HECW2, HEG1, HELZ, HERC3, HERPUD1, HGF, HHIP, HIC2, HIF1A, HIP1, HIRA, HIVEP2, HIVEP3, HK1, HK2, HLA-E, HNRNPF, HNRNPH1, HNRNPK, HNRNPR, HNRNPU, HNRNPUL1, HR, HS2ST1, HSP90AB1, HSPA12A, HSPA13, HSPH1, HYOU1, IER5, IFI16, IGF1, IGF1R, IGF2BP1, IGSF1, IGSF3, IGSF9, IKBKE, IKBKG, IKZF4, IL18BP, IL4I1, IL6ST, INPP5F, INTS2, INTU, IP6K1, IPO13, IQCB1, IQGAP1, IQSEC1, IRF3, IRF9, IRS1, ITGA2, ITGA5, ITGA7, ITGAD, ITGAM, ITGB7, ITIH5, ITPRID2, ITPRIP, ITSN2, IVNS1ABP, JADE2, JADE3, JAK1, JAKMIP2, JCAD, JMJD6, JPH4, JUN, JUP, KALRN, KANK2, KARS1, KAT6B, KATNIP, KBTBD2, KCNAB2, KCNC2, KCND2, KCNH3, KCNJ10, KCNJ5, KCNJ9, KCNS2, KCTD12, KCTD16, KDM1A, KDM2A, KDM3A, KDM4A, KDM4B, KDM6A, KDM6B, KEAP1, KHNYN, KIAA0319, KIAA0513, KIAA1328, KIAA1586, KIF13B, KIF14, KIF1A, KIF1B, KIF1C, KIF21A, KIF3B, KIF3C, KIF4A, KIF5A, KIF5C, KIFBP, KIFC3, KIRREL3, KIT, KLC1, KLF10, KLF12, KLF3, KLF4, KLHL1, KLHL15, KLHL22, KLHL3, KLHL4, KLHL8, KMT5B, KPNB1, L1CAM, L3MBTL3, LAMA4, LAMB1, LAMB3, LAMC1, LAPTM4A, LAPTM5, LARGE1, LARS1, LARS2, LBR, LCMT2, LDB3, LDLR, LENG8, LGI2, LGI3, LGR4, LIMK1, LIN7C, LINGO1, LMNA, LMO3, LMO4, LMO7, LMTK2, LMTK3, LNPK, LPGAT1, LPL, LRCH1, LRCH2, LRFN2, LRP2BP, LRP4, LRRC14, LRRC27, LRRN2, LRRTM2, LRSAM1, LTB4R2, LTBP1, LTN1, LZTR1, LZTS2, MAD2L1BP, MADD, MAFK, MAGED1, MAGED2, MAGED4, MAGEE1, MAML1, MAML2, MAN1A2, MAP2K5, MAP2K6, MAP3K2, MAP3K5, MAP4K3, MAP4K4, MAP7, MAPK1, MAPK14, MAPK3, MAPK6, MAPK8IP3, MAPK9, MARK1, MARK4, MAST1, MAST4, MATR3, MBNL1, MBTPS1, MBTPS2, MCF2, MCF2L, MCL1, MDC1, MED12, MED23, MED24, MEF2A, MEF2C, MEF2D, MEGF6, MEGF8, MEIS2, MESD, METAP1, METTL13, MEX3B, MFAP3L, MFN2, MGAT5B, MGRN1, MICAL2, MICAL3, MID1, MIDEAS, MLC1, MLEC, MLLT6, MMP14, MMP2, MMRN1, MMS22L, MOB3A, MORC2, MORF4L1, MORF4L2, MPDZ, MRC2, MRPS27, MRTFA, MSL2, MTA3, MTCL1, MTHFD1, MTM1, MTMR2, MTMR3, MTMR4, MTMR6, MTOR, MTUS2, MYBPC1, MYEF2, MYH11, MYH14, MYH9, MYLK, MYO10, MYO15B, MYO18A, MYO1C, MYO1D, MYO1F, MYO5B, MYO6, MYO9B, MYOF, MYOM2, MYORG, MYRF, MYT1, MYT1L, NAB1, NAP1L1, NAV2, NAV3, NBEAL2, NBR1, NCAN, NCAPH, NCBP1, NCDN, NCEH1, NCKAP1, NCOA2, NCOA3, NCOA4, NCOA6, NCOR1, NCSTN, NDFIP2, NDRG2, NDRG4, NEDD4, NEDD4L, NEFH, NEK1, NEK6, NEUROD1, NFASC, NFAT5, NFE2L1, NFIA, NFIX, NFKB2, NFX1, NFYC, NHSL3, NID2, NISCH, NLGN1, NLGN3, NLGN4Y, NLK, NLRP1, NLRP3, NMNAT2, NNT, NOLC1, NR1D2, NR2C2, NR4A3, NRCAM, NRG1, NRIP1, NRP2, NRXN2, NRXN3, NSD2, NSD3, NSF, NTN4, NTNG2, NTRK3, NUCLEOLIN, NUDT4, NUP133, NUP153, NUP155, NUP160, NUP210, NUP214, NUP58, NXPH3, OCRL, OGA, OGDH, OGDHL, OGG1, OLIG1, OPA1, OPHN1, OPTN, OSBP2, OSBPL11, OSBPL3, OSBPL6, OSBPL8, OXSR1, P2RY14, PABPC1, PACS2, PACSIN1, PAK4, PAK5, PAK6, PALD1, PALM2AKAP2, PALS1, PARP1, PARP4, PASK, PATZ1, PBX1, PBXIP1, PCDH10, PCDH12, PCDH18, PCDH19, PCDH9, PCDHA1, PCDHA9, PCDHAC2, PCDHB11, PCDHB12, PCDHB14, PCDHB16, PCDHB4, PCDHB5, PCDHGA8, PCDHGC5, PCIF1, PCYOX1, PDCD11, PDCD6IP, PDE2A, PDE7B, PDGFRB, PDIK1L, PDS5B, PDZRN3, PEG3, PELP1, PER1, PES1, PFAS, PFKP, PGK1, PHACTR1, PHACTR2, PHC1, PHF2, PHF21A, PHF3, PHF8, PHLDB1, PHLPP1, PHYHIP, PHYHIPL, PI4KA, PICALM, PICK1, PIEZO1, PIK3C2A, PIK3C2B, PIK3CA, PIK3CB, PIK3R2, PIK3R3, PIK3R4, PIN1, PINK1, PIP5K1C, PITPNM2, PITRM1, PIWIL2, PJA2, PKNOX1, PLA2G6, PLAA, PLAG1, PLAGL2, PLCB3, PLCB4, PLCD1, PLCD3, PLCE1, PLCG1, PLCG2, PLCL2, PLCXD2, PLD1, PLEKHA5, PLEKHA6, PLEKHA7, PLEKHG1, PLEKHG2, PLEKHG3, PLEKHH1, PLEKHH2, PLEKHM1, PLEKHM2, PLK2, PLOD1, PLPP3, PLPP7, PLXNA1, PLXNA2, PLXNB1, PLXNB2, PLXNB3, PLXND1, PML, PMPCA, PNMA5, POFUT1, POFUT2, POLD3, POLDIP3, POLL, POLR2B, POLR2J, POLR3A, POLR3E, POLR3H, POU3F2, PPFIA2, PPFIA3, PPFIBP2, PPM1A, PPM1E, PPM1F, PPME1, PPP1R16B, PPP1R18, PPP1R26, PPP1R3E, PPP1R7, PPP2CA, PPP2R1A, PPP2R1B, PPP2R2A, PPP2R3A, PPP3CA, PPP3CC, PPP4R1, PPP4R3A, PPP4R4, PPP6C, PPP6R1, PPP6R2, PPRC1, PRDM10, PRDM16, PRDM4, PRDX6, PREPL, PRKAR1A, PRKAR1B, PRKAR2B, PRKCE, PRKCH, PRKCSH, PROKR2, PRORP, PROX1, PRP4K, PRR12, PRRC2A, PSEN1, PSMD12, PSMD2, PSMD3, PTCD1, PTDSS1, PTGFRN, PTGS2, PTP4A1, PTPN1, PTPN11, PTPN12, PTPN14, PTPN5, PTPRF, PTPRG, PTPRN2, PTPRT, PUM1, PUM3, PXYLP1, QSOX1, R3HDM1, RAB11FIP2, RAB11FIP3, RAB21, RAB3GAP1, RAB43, RAB6B, RABGAP1L, RACGAP1, RAD17, RAF1, RAI1, RAI14, RALGAPB, RALGPS1, RANBP10, RANGAP1, RAPGEF1, RAPGEF2, RAPGEF3, RAPGEF5, RASA3, RASAL1, RASGRF1, RASGRP3, RASSF2, RB1, RB1CC1, RBAK, RBL1, RBM10, RBM12, RBM19, RELCH, RERE, REST, RET, REXO1, RFC1, RGL1, RGP1, RHOA, RHOB, RHOBTB1, RHOBTB2, RHOBTB3, RIGI, RIMS2, RIMS3, RIPOR2, RNF10, RNF11, RNF123, RNF144A, RNF150, RNF157, RNF31, RNF40, RNF44, RNF8, RNGTT, RNMT, ROBO2, ROCK2, RPA1, RPH3A, RPS6KA1, RPS6KA2, RPS6KA3, RPS6KB1, RRBP1, RRP12, RRP1B, RRS1, RTEL1, RTF1, RTL5, RTL9, RTN4, RUBCN, RUFY2, RUNX1, RUSC2, RXRB, S1PR3, S1PR5, SACM1L, SALL2, SAMD9, SAP130, SART3, SATB1, SATB2, SAV1, SBNO2, SCAF8, SCAPER, SCARB2, SCARF1, SCN3B, SCRIB, SCRN1, SCRT1, SCYL2, SDC3, SEC14L1, SEC14L2, SEC16A, SEC23IP, SEC24D, SEC31A, SEMA3C, SEMA3E, SEMA4B, SEMA4C, SEMA4D, SEMA5A, SEMA5B, SEMA6A, SEMA6B, SEMA6C, SEMA6D, SENP2, SENP6, SENP7, SERTAD2, SETBP1, SETDB1, SETX, SEZ6L, SF3B3, SFI1, SFMBT2, SGK2, SGK3, SGSM2, SH2B1, SH3BP2, SH3BP4, SH3GLB2, SH3PXD2A, SHOC2, SHTN1, SIDT1, SIK2, SIPA1L1, SIRPA, SKIC3, SKP1, SKP2, SLC12A6, SLC20A2, SLC23A2, SLC25A25, SLC26A1, SLC26A2, SLC26A6, SLC2A1, SLC35D1, SLC35E2B, SLC38A2, SLC39A10, SLC39A14, SLC4A2, SLC4A3, SLC4A8, SLC6A15, SLC7A11, SLC7A6, SLC8A2, SLC9A6, SLC9A8, SLCO2B1, SLF2, SLIT1, SLIT3, SLITRK1, SLITRK3, SMAD4, SMAD7, SMARCA5, SMARCAD1, SMARCC2, SMC1A, SMC5, SMURF1, SMURF2, SMYD4, SNX13, SNX17, SOCS5, SORBS2, SORCS1, SORCS3, SOX4, SOX9, SP2, SPART, SPATA13, SPATA2, SPCS2, SPEN, SPIDR, SPIRE1, SPOCK2, SPTB, SPTLC2, SRGAP3, SRPRA, SRRM2, SRSF1, SRSF2, SS18L1, SSTR1, SSTR2, SSX2IP, ST18, STAB1, STAG1, STARD8, STAT1, STAT2, STAT3, STAT5A, STAT5B, STAT6, STAU1, STAU2, STIL, STIM2, STIP1, STK38, STK38L, STRAP, STRBP, STYX, SUB1, SUGP2, SULF2, SUN2, SUSD6, SUZ12, SV2A, SV2B, SYK, SYNGAP1, SYNJ1, SYNJ2, SYNM, SYT1, SYT11, SYT13, SYT4, SYTL2, SYTL4, SYVN1, TAB2, TADA2A, TAF7, TAOK1, TAOK2, TAP2, TARDBP, TARS1, TARS2, TATDN2, TBC1D12, TBC1D14, TBC1D5, TBC1D9, TBCD, TBL1XR1, TBL3, TCERG1, TCF12, TCF3, TECPR2, TEF, TEK, TEX2, TFIP11, TFRC, TGFBR1, TGFBR2, THBS1, THBS2, THRB, TIE1, TJP1, TJP2, TLE3, TLK1, TLL2, TLN1, TMC6, TMC8, TMCC2, TMCC3, TMEM200A, TMEM41B, TMF1, TMX3, TNC, TNFRSF10B, TNFRSF25, TNIK, TNIP1, TNPO2, TNRC6B, TNRC6C, TNS2, TOB2, TOMM20, TOMM70, TOPBP1, TP53BP1, TP53BP2, TPCN1, TPM1, TRAF6, TRAK1, TRAM2, TRAPPC10, TRAPPC8, TRERF1, TRIB1, TRIM2, TRIM25, TRIM28, TRIM3, TRIM33, TRIM35, TRIM9, TRNT1, TRO, TRPC4, TRPV1, TSC2, TSC22D1, TSC22D2, TSHR, TSPYL4, TSPYL5, TTBK2, TTC14, TTC17, TTC7A, TTI1, TTLL3, TTLL4, TTYH3, TUBGCP3, TUBGCP5, TULP4, TUT7, TWF1, TWF2, TXNDC16, TYRO3, UACA, UBA1, UBAP2L, UBE2O, UBE3C, UBE4A, UBN1, UBOX5, UBR5, UFL1, UGCG, UHMK1, UHRF2, UIMC1, ULK1, ULK2, UNC13A, UPF1, URB2, URI1, USP10, USP11, USP15, USP19, USP20, USP3, USP33, USP35, USP48, USP5, USP53, USP6NL, USP8, VANGL2, VARS2, VASH1, VCL, VCP, VEPH1, VGLL4, VPS39, VPS8, VWF, WASF1, WASF3, WASHC4, WBP11, WBP4, WDFY1, WDR1, WDR26, WDR35, WDR37, WDR47, WDR48, WDR7, WEE1, XPO4, XPO5, XPO6, XPO7, XRCC1, XRCC6, YBX1, YEATS2, YES1, YME1L1, YWHAG, YWHAH, ZBED4, ZBTB1, ZBTB18, ZBTB21, ZBTB24, ZBTB26, ZBTB34, ZBTB4, ZBTB43, ZBTB5, ZC3H13, ZCCHC14, ZCCHC8, ZDHHC17, ZDHHC5, ZEB1, ZFHX2, ZFP1, ZFP28, ZFP36L1, ZFP82, ZFYVE16, ZFYVE26, ZFYVE9, ZGPAT, ZHX2, ZKSCAN1, ZMYM3, ZMYM4, ZMYND11, ZMYND8, ZNF10, ZNF133, ZNF154, ZNF202, ZNF207, ZNF224, ZNF250, ZNF264, ZNF280D, ZNF281, ZNF286A, ZNF287, ZNF319, ZNF322, ZNF331, ZNF33A, ZNF365, ZNF418, ZNF423, ZNF431, ZNF432, ZNF436, ZNF445, ZNF451, ZNF461, ZNF473, ZNF483, ZNF490, ZNF492, ZNF500, ZNF502, ZNF512, ZNF516, ZNF518A, ZNF521, ZNF526, ZNF536, ZNF567, ZNF592, ZNF606, ZNF608, ZNF622, ZNF624, ZNF629, ZNF638, ZNF644, ZNF652, ZNF668, ZNF8, ZNRF3, ZSWIM4, ZXDA, ZYG11B, ZZEF1
